Paper: PMC8388911
Gene lists read by software from the paper's tables and supplementary files (Rummagene). Names were converted to human gene symbols, whatever the organism studied; row order is not kept.

Column: antioxidants-10-01204.nxml--GENE
Genes (6): SOD1 PRDX1 GAPDH MT-CYB GSS ACTB
